Paper: PMC2932683
Source: Rummagene, which extracts columns of genes from supplementary tables. Genes are given as human symbols even where the study used another organism, and not in the table's order.

Column: pgen.1001086.s007.xls-SuppTable1-Unnamed_6
Caption: allelic amplification (Materials and Methods). In the actual data, 139 SNPs surpass this threshold (**Table S1**)  Top-scoring SNPs using ADT analysis (p≤0.005) from 178 TCGA samples.(0.07 MB XLS)  Click here for additional data file
Genes (69): AGK ATXN7L1 AUTS2 BCAS1 CADPS2 CALU CDC14C CFAP61 CHN2 CHRM2 CHRNA4 CNOT4 CPA1 CREB5 CYP4F8 DGKB DOCK4 DPP6 EGFR ELAVL1 FOXK1 GALNT17 GCC1 GRM8 HECW1 HIP1 HTR5A INSR IQUB ISM1 JAZF1 KIT KLHDC10 LHFPL3 LILRB4 MACROD2 MAGI2 NLRP9 NPSR1 NXPH1 OSBPL2 PCSK2 PEPD PLCB1 POMZP3 PROKR2 PTPRN2 PTPRS RELN RPA3 SDK1 SEMA3E SIPA1L3 SNAP25 SPTLC3 SUGCT SVOPL TARP THSD7A TOX2 TSHZ2 TSHZ3 UQCRFS1 XRCC1 ZBTB46 ZFP30 ZNF540 ZNF737 ZNF804B

Column: pgen.1001086.s007.xls-SuppTable2-SDK1
Genes (40): AGK ATXN7L1 AUTS2 CADPS2 CALU CDC14C CHN2 CHRM2 CNOT4 CPA1 CREB5 DGKB DOCK4 DPP6 EGFR FOXK1 GALNT17 GCC1 GRM8 HECW1 HIP1 HTR5A IQUB JAZF1 KLHDC10 LHFPL3 MAGI2 NPSR1 NXPH1 POMZP3 PTPRN2 RELN RPA3 SDK1 SEMA3E SUGCT SVOPL TARP THSD7A ZNF804B

Column: pgen.1001086.s007.xls-SuppTable4-PROKR2
Genes (13): BCAS1 CFAP61 CHRNA4 ISM1 MACROD2 OSBPL2 PCSK2 PLCB1 SNAP25 SPTLC3 TOX2 TSHZ2 ZBTB46

Column: pgen.1001086.s007.xls-SuppTable3-PTPRS
Genes (13): CYP4F8 ELAVL1 INSR LILRB4 NLRP9 PEPD SIPA1L3 TSHZ3 UQCRFS1 XRCC1 ZFP30 ZNF540 ZNF737
